Paper: PMC4619007
Source: Rummagene, which extracts columns of genes from supplementary tables. Genes are given as human symbols even where the study used another organism, and not in the table's order.

Column: 12864_2015_2098_MOESM11_ESM.xlsx-Sheet1-Unnamed_6
Genes (134): AGPAT1, AKAP9, AMN, ARHGAP19, ARHGAP45, ARHGAP5, ARHGDIB, ARL13B, ARL6, BCAN, BCL6, BLK, BMAL2, BMPR1B, CACNA2D3, CALN1, CAPN14, CASQ2, CD247, CDHR3, CEP162, CFAP52, CHRDL1, CHRNA10, CLIC6, CMIP, CMTM7, COL18A1, COL6A3, CPNE7, CREB3L2, CRTAC1, CRYBA4, CRYBB3, CSF3R, CTNNA3, CTNND2, CTSC, CUBN, CXXC5, DBH, DCLK1, DENND5B, DNAH9, DNMT3B, DOCK11, DUSP10, DZIP1, ELOVL4, ENO2, FAM162B, FMNL1, FRMD5, FSTL4, GATA4, GGA2, GIP, GRK3, GYS2, HCK, HHLA2, HMGA2, HTRA1, IFITM10, IKBKE, IL2RB, IQCH, KCNC1, KIF12, KRT5, LAMC2, LDB3, LITAF, LMX1A, LYZ, MATK, MATN4, MCOLN2, MCOLN3, MEGF6, MMP9, MOV10L1, MYLK2, MYO18B, NFASC, NLRC5, NOL8, NOTCH2, NRCAM, NTM, ODF2L, PAK5, PAX5, PCDH15, PDE3B, PIK3CD, PLD5, PLS1, PPFIA4, PRKCB, PRKCE, PRR5, PTK2B, RELT, RIBC2, RXRA, SAMD15, SDC4, SDR42E2, SH2B2, SLC12A5, SLC5A10, SMG7, SYNGR3, TET3, TLR4, TMEM123, TMEM61, TMIE, TNIK, TPX2, TTC34, TXNDC5, UGGT1, USP2, USP43, VGLL1, VWC2, VWC2L, WNT5B, ZAP70, ZFHX3, ZNF644, ZP3

Column: 12864_2015_2098_MOESM5_ESM.xlsx-Sheet1-Unnamed_1
Genes (91): ARF5, ARF6, ASZ1, BARX1, BSX, BTG1, CDKN1A, CDX2, CEBPB, CER1, CPNE1, CRH, CRK, CTSK, DIO3, DLX1, DLX5, DLX6, FABP7, FOXD1, FOXG1, FOXL2, GATA2, GBX2, GDF9, GNPDA1, GSC, HAND1, HAND2, HES1, HHEX, HMX1, HMX3, HOXA1, HOXA3, HOXA4, HOXA6, HOXA7, HOXB8, HOXD1, HOXD8, HSPE1, HTR1A, ID2, ID4, IFI27, IRX2, IRX4, JUN, KIFC1, LHX1, LHX3, MAFA, MIXL1, MNX1, MOXD1, MSX2, MT3, MYCN, NFS1, NOG, NOL11, NR0B1, NR2F2, OSR2, OXTR, PAX6, PIGM, PIKFYVE, PITX1, PPIA, PPIB, RBM12, ROMO1, RPLP1, SHOX, SIX3, SIX6, SOX1, SOX11, SOX14, SOX2, SOX3, SP8, SPRY4, TFAP2A, TLX3, TMOD4, TSC22D1, VAX1, ZIC1

Column: 12864_2015_2098_MOESM5_ESM.xlsx-Sheet1-Unnamed_2
Genes (917): AARS1, ABCB1, ABCE1, ABLIM1, ACP2, ACTR2, ACTR3, ACTR6, ACVR1, ACVR2B, ADAM10, ADAM22, ADAM23, ADK, ADSS2, AFAP1, AGMAT, AGO3, AHR, AHRR, AICDA, AKT1, ALB, ALG10, AMACR, AMH, AMPH, AMY1A, AMY2A, ANGPTL3, ANGPTL5, ANKH, ANXA1, ANXA11, ANXA13, AP1S2, AP3M1, APOB, APOOL, APP, AQP4, ARF1, ARHGAP21, ARHGAP26, ARID3B, ARID5B, ARL2BP, ARNT, ARR3, ARVCF, ASMT, ATF2, ATG4B, ATOH7, ATP12A, ATP1A1, ATP2B1, ATP4B, ATP6V0A2, ATP6V0D2, ATP6V0E1, AVPR1B, AVPR2, B3GNT2, BABAM2, BAHD1, BANP, BASP1, BCAS2, BCKDHB, BCO1, BDKRB2, BDNF, BEST3, BFSP1, BFSP2, BIN1, BMAL1, BMF, BMP5, BMPR1A, BMPR2, BNIP3L, BRAF, BRD1, BRD2, BRSK2, BST1, BTNL2, C6, CACNB4, CACNG3, CALCRL, CALML3, CARS1, CASP2, CASQ2, CAST, CAT, CAVIN1, CBFB, CBL, CCKAR, CCL1, CCL4, CCND3, CCNE1, CCNE2, CCNL2, CCPG1, CCR5, CCR6, CCR8, CCR9, CCT7, CD151, CD247, CD28, CD36, CD3E, CD40LG, CD80, CD86, CDCA7L, CDH13, CDH4, CDHR1, CDX1, CECR2, CEL, CELF2, CENPA, CENPI, CENPK, CERK, CFLAR, CHD7, CHERP, CHMP4C, CHMP7, CHRM2, CHRM5, CHRNA5, CHRNA9, CHRNB2, CHRNB3, CHRND, CIAPIN1, CKAP5, CLC, CLOCK, CLSTN1, CMTM3, CNMD, CNOT2, CNOT4, CNR1, CNTF, CNTN1, COL3A1, COL5A1, COL9A3, COLEC11, COLEC12, COPB1, COPS7A, CPA2, CPSF2, CPT1A, CRYAA, CRYBB1, CRYBB2, CRYBB3, CRYGS, CSDE1, CSNK1E, CSRP3, CST7, CTBP1, CTLA4, CTNNA3, CYBB, CYP46A1, CYP4V2, CYP51A1, CYP7A1, DAAM1, DAG1, DAGLB, DAZAP1, DCLRE1A, DCT, DCUN1D1, DDAH1, DDB1, DDB2, DDX47, DDX6, DEAF1, DENND1A, DENR, DHX30, DICER1, DISP3, DMP1, DNAJA2, DNAJC12, DNAJC6, DNAJC9, DNASE1, DNASE1L3, DNM1L, DNMT3A, DNTT, DOK3, DPF3, DR1, DRD1, DRD2, DRG2, DSTN, DUSP10, DUSP29, DUSP4, DYM, DYRK1A, EAPP, EBAG9, ECD, EDA2R, EDC3, EDEM1, EFHC2, EGF, EIF3H, EIF5B, EIF6, ELMO1, ELMO3, ELOVL6, ELOVL7, ENAH, ENSA, ENTPD6, EPAS1, EPGN, EPHB6, EPM2A, EPN2, EPRS1, EPS15, EPYC, ERBB4, ESF1, ESR1, ESR2, ETFA, ETS2, EVI2A, EXOC4, F2, FABP1, FABP2, FABP4, FANCC, FANCI, FAR1, FARP1, FBXO7, FDFT1, FGB, FGFBP2, FH, FIG4, FN3KRP, FNDC3A, FNDC3B, FOSL2, FOXN2, FOXP1, FTCD, FTH1, FUT8, FXR1, FYCO1, FYN, GALNT1, GALR3, GART, GATM, GBE1, GC, GCG, GCH1, GCM1, GCM2, GEM, GET4, GGA3, GHRHR, GIP, GJA5, GJA8, GJB1, GJC1, GLG1, GLIPR1, GLP2R, GLUL, GMPR, GNA11, GNB1, GORASP2, GOT2, GPER1, GPHN, GPM6A, GPR149, GPR83, GRB10, GRM5, GSTA3, GTF2H1, GUCA1B, H2AZ1, HAGHL, HAL, HAO1, HBE1, HCRT, HDAC4, HDAC7, HDLBP, HEATR3, HERC2, HERC3, HES5, HESX1, HIBADH, HIRA, HMGA2, HMGCR, HMGN2, HNF4A, HNRNPD, HOXB3, HP1BP3, HPGDS, HPRT1, HSF2, HSF4, HSPA5, HTR7, IAPP, ICMT, IDH3A, IFITM5, IFNAR1, IFNG, IGF1R, IGF2, IKZF1, IKZF2, IKZF3, IL12B, IL16, IL17D, IL17F, IL17RD, IL18R1, IL21R, IL22, IL2RA, IL33R, IL4, IL4I1, IL5, IL7, IL9, IMPG2, ING3, INHBA, INHBB, INS, INTS8, IPO13, IRF8, ITGA8, ITGB5, ITPR1, KATNA1, KCNA10, KCND2, KCND3, KCNG2, KCNMB4, KCNT1, KCTD2, KDELR2, KDM5B, KIF23, KIFBP, KLHL13, KLHL15, KLHL7, KPNA3, KRT14, KRT15, KRT19, KRT5, KRT75, LAMP1, LAMP2, LARGE1, LARP4, LBH, LBR, LCP1, LCP2, LCT, LEAP2, LECT2, LEFTY2, LEPR, LGALS12, LGALS3, LGALS4, LGALSL, LGI1, LIFR, LIMS1, LIN9, LMAN1, LMOD2, LPGAT1, LPP, LRP5, LSP1, LY6E, LYRM1, LYZ, MACO1, MAFF, MAGI3, MAL2, MAP2K1, MAP7, MAPK1, MAPRE2, MARCO, MASP1, MASP2, MB, MBL2, MBLAC2, MBNL2, MBOAT1, MBP, MC1R, MC2R, MCF2L, MDGA1, MDH1, MELTF, METAP1, METTL2A, MGAT4A, MGP, MGST1, MID1, MIER1, MITF, MLNR, MLPH, MMD, MME, MMP27, MMP7, MOS, MPDZ, MPP1, MPPED2, MRPL23, MRPL37, MRPS6, MSTN, MTMR2, MTR, MTSS1, MTTP, MUSK, MUSTN1, MXRA8, MYBL2, MYBPC3, MYF5, MYH11, MYH15, MYH3, MYH7B, MYL10, MYL3, MYLIP, MYLK, MYO6, MYOD1, MYOM1, MYOM2, NAB1, NAPRT, NCALD, NCOA1, NCOA4, NCOA7, NDEL1, NEBL, NEDD1, NEGR1, NEK6, NELL2, NEUROD4, NFE2L2, NFIL3, NFKBIZ, NFYB, NIPA2, NIPSNAP2, NLGN1, NLGN4X, NOX4, NPAS2, NPC2, NPY1R, NPY2R, NPY5R, NR0B2, NR1H3, NR1H4, NR3C1, NR5A1, NRAS, NRCAM, NRDC, NRXN1, NUDT7, NUF2, NUTF2, ODC1, OGDHL, OLFM4, OPCML, OPN4, OPN5, OR8D4, OTC, OTOR, P2RX5, P4HA2, PABPC1, PAIP2, PAK1, PAK5, PARD3, PBRM1, PCDH15, PCK1, PCMT1, PDE6C, PDE6G, PDE6H, PDGFRA, PDHA1, PDIA3, PDLIM4, PDLIM5, PEAK1, PEPD, PER2, PGD, PHACTR1, PHEX, PHKB, PID1, PIK3CA, PIK3CD, PIK3CG, PIK3R5, PIP4K2A, PKIA, PKP4, PLA2G10, PLA2G1B, PLA2G2E, PLA2G4A, PLAG1, PLCB4, PLCZ1, PLD5, PLEKHB1, PLEKHJ1, PLXNB1, PMCH, PMP2, PNPLA4, PNPLA8, POMK, POPDC2, POPDC3, POR, POT1, POU1F1, POU2AF1, POU2F1, PPARA, PPM1B, PRIM2, PRKAG2, PRKCD, PRL, PRLR, PRMT7, PROC, PROKR2, PROX1, PRPF19, PRPF3, PRPH2, PSEN2, PSMA7, PSMC3, PSMD1, PSME4, PTGER4, PTGFR, PTPN1, PTPN6, PTPRC, PTPRJ, PUM2, PUS7, PXN, PYGL, RAB35, RAB3GAP2, RAB5A, RAB5C, RAB8A, RAB9A, RAC1, RAC3, RACK1, RAD52, RAD54B, RAF1, RAG1, RALGAPB, RALYL, RAP1GAP, RAP2B, RAPSN, RASSF2, RB1, RBM19, RBM45, RBM6, RBP3, RBP4, RBX1, RCOR3, REL, RELB, REPS1, REV1, RFFL, RGR, RGS3, RHAG, RHCG, RHO, RHOA, RHOBTB1, RNF139, RNF170, RNF20, RNF7, ROR1, RPE65, RPL27, RPN2, RPRD2, RPS14, RRH, RS1, RSL1D1, RUNX1T1, RUNX2, RYR3, SAR1B, SBNO1, SCAF11, SCRN3, SCT, SDC2, SDCBP, SDF4, SDHB, SDK2, SELENOT, SEMA3C, SEPHS1, SEPSECS, SERPINE2, SF3A2, SGK3, SGO1, SIPA1L1, SIRT6, SLC10A7, SLC16A7, SLC16A8, SLC16A9, SLC23A2, SLC24A1, SLC25A14, SLC25A3, SLC26A3, SLC2A1, SLC2A2, SLC34A2, SLC35A1, SLC35E3, SLC35G2, SLC37A3, SLC38A1, SLC38A4, SLC45A2, SLC48A1, SLC4A1, SLC5A7, SLC66A1, SLC6A2, SLC6A4, SLC7A1, SLC7A2, SLC7A9, SLC8A1, SLC9A4, SLC9A8, SLCO1C1, SMAD1, SMAD5, SMAD9, SMARCA2, SMS, SNAP25, SNRK, SNTN, SNX27, SOCS1, SOCS5, SPAST, SPATA4, SPCS3, SPECC1L, SPP1, SPP2, SPRY2, SPTBN1, SPTLC2, SQLE, SRGAP1, SRRM1, SRSF11, SRSF6, SRSF7, SSB, SSR1, SSTR5, SSU72, ST3GAL1, ST3GAL6, ST6GAL2, ST7, STAM2, STAU1, STAU2, STK11, STK17B, STK24, STK26, STK32A, STK40, STT3B, STX16, STXBP1, STXBP6, SUMO2, SUPT20H, SUPT3H, SUPV3L1, SYT1, SYT13, TACC3, TAS2R7, TBCD, TBK1, TBL1X, TBP, TBPL1, TBX19, TBX6, TCF12, TECTA, TEF, TENM2, TEX10, TFAM, TFDP2, TFEC, TFIP11, TGFB3, TGFBI, TGM2, TGM4, THRB, TIAM2, TLR5, TLR6, TLR7, TMC2, TMEM229B, TNFRSF18, TNFRSF1A, TNFRSF21, TNFSF8, TNR, TOLLIP, TOM1, TOP3A, TOP3B, TPX2, TRAF5, TRAP1, TRAPPC2, TRH, TRHR, TRIM2, TRIM37, TRIM55, TRIM71, TRPM8, TRPV1, TSEN2, TSHB, TSPAN14, TSPAN18, TSPAN8, TTBK1, TUBA8, TXLNB, TXNDC5, TYRP1, U2AF1, UBAC2, UBE2D3, UBE2I, UBE2L3, UBE2R2, UBLCP1, UCKL1, UCP3, UGT8, UMPS, UNG, UQCRFS1, USP10, USP28, USP40, USP6NL, USPL1, UTP15, UTS2, UTS2B, UVRAG, VAV3, VEGFD, VEZF1, VIL1, VIT, VLDLR, VMO1, VPS29, VSIG1, WAPL, WASHC1, WDFY1, WDR48, WNT4, WNT5B, WNT9A, XIRP1, XPO4, XRN2, YES1, YME1L1, YPEL5, YWHAE, YWHAG, ZBED4, ZBTB33, ZC3H6, ZMYND19, ZNF250, ZNF341, ZNF622, ZP2, ZP4

Column: 12864_2015_2098_MOESM5_ESM.xlsx-Sheet1-Unnamed_3
Genes (1050): AAMP, AATF, ABCC1, ABCD2, ABCD3, ABCF2, ABHD17B, ABHD5, ABRAXAS1, ACAD9, ACLY, ACO1, ACP1, ACSL5, ACTB, ACTC1, ACTR1A, ACYP2, ADAM12, ADAM19, ADAM33, ADCYAP1, AGO4, AGTR1, AIP, AKAP9, ALDH3A2, ALG12, ALKBH1, ANAPC5, ANGPT1, ANKMY2, ANP32E, AP1G1, AP1M1, AP1S3, AP3S1, AP3S2, API5, APIP, AR, ARB2A, ARCN1, ARF6, ARFGAP1, ARG2, ARHGAP45, ARHGEF3, ARID4A, ARIH1, ARL5B, ARL6IP5, ARL8A, ARMC1, ARMC8, ARPC1B, ARSH, ASAH1, ASB7, ASH2L, ASZ1, ATE1, ATG5, ATP23, ATP2A3, ATP5F1A, ATP5F1B, ATP6V0A1, ATP6V1E1, AVPR1A, AXIN1, AXIN2, BAG5, BAK1, BAP1, BARX1, BBS2, BCL11A, BCL2, BCL2L1, BCL6, BET1, BET1L, BHLHE23, BID, BMP15, BMP2, BMPER, BPGM, BRAP, BRCA1, BRD7, BRD8, BSG, BSX, BTBD1, BTBD9, BTN1A1, C1S, CA2, CACNA1D, CACNG4, CALD1, CALM1, CANT1, CAPZA1, CARD11, CASP8, CBFA2T3, CBLN4, CBR1, CBX1, CBX3, CCKBR, CCM2, CCN1, CCND1, CCND2, CCNK, CCT4, CD72, CD93, CDA, CDC14A, CDC40, CDC73, CDH2, CDH7, CDK1, CDK10, CDK9, CDR2, CDX2, CDX4, CELF1, CENPH, CENPL, CENPM, CENPN, CEP63, CEPT1, CFDP1, CHAC1, CHAF1A, CHCHD2, CHD1, CHIA, CHID1, CHORDC1, CHPT1, CHRDL1, CHRM3, CHRNA4, CHRNA6, CHRNB4, CHURC1, CIP2A, CIRBP, CISD1, CISH, CKAP2, CLASP2, CLCN7, CLDN1, CLIC2, CLSPN, CLTB, CLU, CMPK1, CNBP, CNDP2, CNEP1R1, CNOT2, CNOT9, CNPPD1, CNTFR, CNTN5, CNTNAP5, COCH, COG1, COG4, COL12A1, COL1A2, COL4A2, COPG1, COPS5, COPS8, COQ5, COX7A2, CPA6, CPM, CPNE1, CRABP1, CRADD, CRELD2, CRH, CRHR2, CRIM1, CRIPT, CRK, CSF3R, CSNK1G1, CSRP1, CSTF2, CTNNA2, CTNNB1, CTSK, CTSO, CTSS, CTSV, CUL2, CWC22, CYP24A1, CYP26A1, DARS1, DBT, DBX1, DCK, DCTN3, DDX1, DDX19B, DEGS1, DEK, DEPDC1, DEPDC1B, DHFR, DIO2, DKC1, DKK3, DLL1, DLX1, DLX5, DLX6, DMRT1, DMTF1, DNA2, DNAJA1, DNAJC2, DNAJC24, DNAJC27, DNAJC3, DNAJC7, DNMT3B, DPH1, DTL, DTYMK, DUSP6, DYRK2, E2F1, E2F4, EAF2, EBF1, EBF2, EDARADD, EDF1, EDN2, EDNRA, EEF2, EFNA2, EFNA5, EFNB2, EGFR, EGR1, EHMT1, EIF1, EIF2AK1, EIF2B2, EIF4G2, EIF4H, EIF5A2, ELF1, ELOC, ELOVL2, ELOVL5, ELP3, ENG, ENOX2, EPHA4, EPHA7, EPHX2, ERAL1, ERBB2, ERCC3, ERG, ERH, ESRP2, ETFDH, ETV1, ETV6, EXOC2, EXOSC3, FABP7, FAM20B, FAM53A, FANCA, FANCB, FASN, FBLN1, FBXO8, FGF10, FGF12, FGF13, FGF16, FGF19, FGF3, FGF4, FGF8, FGF9, FGFR1OP2, FGFR3, FHOD1, FKBP4, FKBP8, FMN1, FNIP1, FOS, FOXD1, FOXG1, FOXL2, FOXN4, FSCN1, FST, FSTL4, FTO, FUBP1, FZD7, GABRA1, GABRA6, GABRG2, GAL, GALK2, GANC, GAPDH, GARNL3, GATA2, GATA3, GATA5, GATA6, GBX2, GCC1, GCLM, GDF9, GET1, GFOD2, GFRA2, GFRA4, GJD2, GK5, GLCCI1, GLP1R, GLRX5, GLS, GLT8D1, GLYR1, GMFB, GMPS, GNAI1, GNAI2, GNG2, GNPDA1, GNS, GOLM2, GOSR2, GOT1, GPR107, GPS1, GRIA2, GRIA3, GRIA4, GRK4, GSC, GSPT1, GSTK1, GSTT1, GTF2A2, GTF2H5, GTF3C3, GTF3C6, GTPBP1, GTPBP4, GUSB, HACD3, HAGH, HAS2, HAT1, HAUS6, HBG2, HCCS, HCRTR2, HES1, HHEX, HIPK3, HMG20A, HMGB2, HMGN1, HMGN3, HMX1, HNRNPAB, HNRNPH1, HNRNPH3, HOXA11, HOXA13, HOXA2, HOXA3, HOXA4, HOXA6, HOXA7, HOXB4, HOXB5, HOXB8, HOXD11, HOXD12, HOXD13, HOXD8, HPCAL1, HS2ST1, HS6ST1, HSD11B1L, HSD17B4, HSDL1, HSP90AA1, HSP90AB1, HSPA8, HSPD1, HSPE1, HTR1A, HTR1B, IARS2, ID2, ID4, IFNAR2, IFNGR2, IGF2BP1, IGF2BP3, IK, IKZF5, IL18, IL1R1, IL7R, ILK, IMMT, ING4, INO80, INSIG2, INTS7, INTS9, INVS, IRAK4, IRX2, ISL1, ITGA9, ITGAV, ITPK1, JAK2, JAM2, JARID2, JUP, KAT7, KCNIP4, KCNMA1, KCNN2, KCTD4, KCTD9, KDR, KIAA0586, KIF20A, KIF3A, KIFC1, KIT, KLHL14, KPNA1, KRIT1, LAPTM4A, LCMT1, LHCGR, LHX1, LHX8, LIN28A, LIN28B, LMBRD1, LMBRD2, LMO2, LMO4, LMX1A, LMX1B, LONP2, LOX, LPL, LRP8, LSG1, LSS, LUC7L2, LUC7L3, LY75, LYRM4, LYSMD3, MAB21L1, MAD2L2, MAEA, MAF, MAFA, MAFB, MAGT1, MAP3K14, MAPRE1, MARCKS, MATR3, MCAM, MCM2, MCM6, MCMBP, MCPH1, MDM2, ME1, MED17, MEF2A, MEIS1, MEIS2, MELK, MEMO1, MEOX2, MET, MGAT4C, MID1IP1, MIMS1, MKKS, MKRN2, MLF2, MMADHC, MMP16, MNX1, MORC3, MOV10, MOXD1, MRPL28, MRPL48, MRPL53, MRPS17, MRPS5, MRPS7, MSRB1, MST1, MST1R, MSX1, MTAP, MTERF3, MTF2, MTFR1, MTHFD1, MTHFD2, MTPN, MTREX, MXD1, MXD4, MYC, MYCN, MYH2, MYL12A, MYSM1, MZT1, N4BP1, NAIF1, NAMPT, NANP, NAV3, NBEA, NCBP1, NCBP2, NCDN, NCSTN, NDC80, NDUFA5, NDUFAF2, NDUFS1, NEFM, NEMP2, NEUROG1, NF2, NFIA, NFIB, NFKB1, NFS1, NFYA, NGB, NGEF, NHERF1, NKIRAS2, NKX2-1, NKX2-5, NKX6-2, NMB, NME5, NOG, NOL11, NONO, NOVA1, NPHP1, NPM1, NPY, NR0B1, NR2E1, NR2F2, NR5A2, NRBP1, NSFL1C, NT5C2, NTF3, NTHL1, NTN1, NTRK1, NTRK3, NUBP2, NUCB2, NUCLEOLIN, NUDT3, NUFIP1, NUP42, NUP85, OASL, OAT, ODF2, OIP5, OLFM1, OPA1, OSR2, OSTC, OTX2, OXCT1, OXNAD1, OXTR, P2RY8, P3H2, PAPOLA, PARN, PAX2, PAX3, PAX5, PAX6, PAX7, PAX9, PBX3, PCDH1, PCDH10, PCM1, PCMTD1, PCNA, PCSK7, PDCD10, PDE3B, PDGFA, PDGFB, PDGFC, PDHB, PDHX, PDIA4, PECR, PEMT, PEX13, PGAM1, PGM2, PGR, PGS1, PHB2, PHF21A, PIAS2, PIGH, PIP5K1A, PITX1, PLA2G7, PLCXD1, PLEKHA3, PLEKHF2, PLLP, PLN, PLPP3, PLS1, PMM2, PMPCB, PNO1, PNPLA7, POFUT1, POFUT3, POLD3, POLR3A, POLR3F, PPAT, PPIA, PPIB, PPIF, PPIL3, PPM1M, PPP1CB, PPT1, PRELID3B, PREP, PREPL, PRIMA1, PRKAA1, PRKDC, PRPS2, PRRG4, PRRX1, PRTFDC1, PRTG, PSMA2, PSMA3, PSMA4, PSMB1, PSMC2, PSMC6, PSMD14, PSMD2, PSMD5, PSPC1, PTCH1, PTH1R, PTHLH, PTK2, PTK7, PTP4A1, PTPN11, PTPN2, PTPRG, PTPRO, PTPRZ1, PTRH2, PVALB, PYGO1, QKI, RAB11B, RAB22A, RAB2A, RAB40C, RAD17, RAD21, RAE1, RAMP3, RAP1B, RAP1GAP2, RASSF3, RASSF5, RBBP4, RBBP7, RBM12, RBM12B, RBM22, RBPMS2, RDH10, RDX, RECQL, RET, RFC1, RFC4, RFNG, RGS19, RGS2, RGS6, RGS7, RGS9BP, RHBG, RMI1, RMI2, RNF111, RNF113A, RNF141, RNF166, RNH1, ROCK1, ROMO1, RORB, RPA1, RPL19, RPL35, RPL6, RPL7, RPLP0, RPS27A, RPS3A, RPS6, RPS6KA5, RPS8, RREB1, RRP12, RSU1, S100A11, SALL1, SALL3, SALL4, SAMSN1, SAP130, SAT1, SATB2, SCD, SCYL3, SDC3, SDK1, SEC22B, SEC31A, SEMA3F, SERBP1, SERINC3, SERPINB6, SERPINI1, SETD1B, SETD3, SETD6, SGCB, SGK1, SGMS1, SH3BP2, SH3GL1, SH3GL2, SH3GLB1, SH3KBP1, SHH, SHISA5, SHOX, SIRT3, SIX3, SIX6, SKI, SLBP, SLC17A6, SLC18A3, SLC19A1, SLC1A2, SLC22A4, SLC22A5, SLC25A13, SLC25A36, SLC25A46, SLC2A3, SLC2A8, SLC35B1, SLC35C1, SLC38A2, SLC39A9, SLC41A2, SLC47A1, SLC7A5, SLC9D1, SLCO4A1, SLIT2, SMAD6, SMAP2, SMARCE1, SMC3, SMC4, SMC5, SMPDL3B, SMU1, SMYD5, SNAP23, SNAP91, SNRPA1, SNRPE, SNTB1, SNX12, SNX13, SNX24, SNX5, SOBP, SOCS3, SOSTDC1, SOX1, SOX11, SOX14, SOX2, SOX3, SOX9, SP3, SP8, SPAG6, SPARC, SPPL2A, SPPL2B, SPRED1, SPRY4, SRL, SRSF1, SRSF2, SS18, SSBP3, SSR2, SSRP1, SST, ST6GAL1, ST7L, ST8SIA1, ST8SIA2, ST8SIA4, STAT1, STK17A, STMN1, STRBP, STUB1, STXBP3, SUCLG2, SUDS3, SUFU, SUGP1, SUGP2, SUMO1, SURF4, SYK, SYNCRIP, TAF11, TAF12, TAF3, TAF5, TAL1, TARS1, TBC1D23, TBCCD1, TBL1XR1, TBL3, TBX18, TBX20, TBX22, TBX5, TCF3, TCF7L2, TEAD4, TERF1, TERF2IP, TFAP2A, TFAP2B, TFAP2D, TGFBR2, THAP5, THRA, TIA1, TIMM17A, TIMP3, TIPIN, TIRAP, TK1, TK2, TLE4, TLL1, TLN1, TLX3, TMC7, TMEM123, TMEM129, TMEM167A, TMEM18, TMEM230, TMEM70, TMOD4, TNFAIP1, TNFAIP8, TNNI2, TNNT2, TNS1, TOP1, TOP2A, TPH1, TPM2, TPRA1, TRA2B, TRAF7, TRAFD1, TRAIP, TRAPPC11, TRAPPC3, TRIM41, TRIM8, TSC22D1, TSKU, TSN, TTC7A, TTL, TTLL12, TTPAL, TUBB2B, TXNRD3, UBE2A, UBE2D1, UBIAD1, UBXN2B, UCHL5, UFD1, UPRT, UQCC1, USO1, USP1, USP34, USP4, USP45, UTP6, VAX1, VCAN, VCL, VDAC1, VDAC2, VIP, VIPR1, VMA21, VPS33B, VPS45, VPS4B, VPS53, VSX1, VSX2, VTN, WBP4, WDFY2, WDR1, WDR36, WDR77, WDSUB1, WEE1, WIF1, WNT2B, WNT3A, WNT5A, WNT7A, WNT7B, WWOX, WWP1, XPA, XPO1, XRCC3, XYLT2, YAF2, YAP1, YBX1, YEATS4, YIPF5, YWHAB, YWHAQ, YY1, ZBTB48, ZC3H11A, ZC3H14, ZC3H15, ZC3HAV1, ZC3HC1, ZDHHC23, ZEB1, ZFP92, ZFYVE27, ZIC1, ZNF277, ZNF384, ZNF410, ZNF593, ZNF692, ZNF800
